Paper: PMC4540274
Source: Rummagene, which extracts columns of genes from supplementary tables. Genes are given as human symbols even where the study used another organism, and not in the table's order.

Column: 40781_2014_22_MOESM3_ESM.xls-Additional_file__3-CART
Caption: The first block, in chromosome 1 in Korean native pig covered 116.5**3**  Additional file 3: Biological process of the candidate genes under selection based on gene ontology (GO) analysis. (XLS 12 KB)
Genes (13): ATF2 CA3 GLI3 HCST KIF6 MAP2K5 MC3R MSRB3 PDE3A RYR1 SCAF8 TCF7L2 TMTC3
